Gene lists read by software from the paper's tables and supplementary files (Rummagene). Names were converted to human gene symbols, whatever the organism studied; row order is not kept.

Genes (6): GAPDH, SMAD5, MMP9, YTHDF3, ZEB1, WNT5B
Column: 41389_2025_583_MOESM8_ESM.docx-0-Name

Paper: PMC12623997
